Paper: PMC8675355
Source: Rummagene, which extracts columns of genes from supplementary tables. Genes are given as human symbols even where the study used another organism, and not in the table's order.

Column: fgene-12-723599.nxml--Candidate_genes_associated
Caption: HapFLK allowed identifying a total of 7,735 GO categories enriched in genes under selection (**Table 5**)  Examples of biological processes enriched in candidate genes in the five sheep breedsPID1COL11A1BNC1FSHR BNC1RXFP2SDF4SH3GLB1 LMBRD1FADS1 PLA2G10BNC2BNC2 ESR1ESR1MRAP2
Genes (8): BNC1, BNC2, COL11A1, ESR1, MRAP2, PID1, RXFP2, SDF4
